Paper: PMC8266909
Source: Rummagene, which extracts columns of genes from supplementary tables. Genes are given as human symbols even where the study used another organism, and not in the table's order.

Column: 41598_2021_93708_MOESM2_ESM.xlsx-Table_1-Supplementary_Table_1
Caption: Supplementary Information 2
Genes (201): ABCC2 ACKR4 ACTR3C ACY3 ADAMTS5 ADAP1 ANLN ANXA9 APOBEC3B APOBEC3G ASF1B ASPM AURKA AURKB BATF2 BCL2A1 BEST1 BIRC5 BLM BRCA1 BUB1 BUB1B CA12 CARD16 CATSPER2 CCDC177 CCNA2 CCNE2 CD38 CD7 CD74 CDC20 CDC25A CDC25C CDC45 CDC6 CDCA2 CDCA3 CDCA8 CDK1 CDKN3 CDT1 CEACAM1 CENPA CENPF CENPI CENPK CENPM CEP55 CERS1 CHRNA1 CIT CKAP2L CLEC2B CLSPN CPA6 CRISPLD2 CRYAB CRYM CSF2 CTH CX3CL1 CXCL10 CXCL11 DEPDC1 DEPDC1B DIAPH3 DLGAP5 DTL E2F1 ECM2 ELAPOR1 EME1 ERCC6L ESCO2 EXO1 EXOC3L1 FAM111B FGF1 FLVCR2 FOXM1 FYB1 GBP4 GDPGP1 GIMAP2 GINS2 GRIP2 GTSE1 HASPIN HEY1 HJURP HLA-DMB HLA-DOA HLA-DOB HLA-DPA1 HLA-DPB1 HLA-DQA1 HLA-DQB1 HLA-DRA HLA-DRB1 HLA-DRB5 HMMR HNF4G HNMT HSH2D HSPA1A HSPA1B HSPA6 IDO1 IL12RB1 IL33 IL4I1 IQGAP3 ITK KCNH5 KIF14 KIF18B KIF20A KIF23 KIF2C KIF4A KIFC1 KNL1 LMNB1 LRMDA MCM10 MCM6 MEFV MELK MKI67 MMP1 MRPS24 MUC16 MX2 MYBL2 NCAPH NDC80 NEK2 NEURL1B NUF2 NUSAP1 OAS2 OASL ORC1 PBK PDE4A PGLYRP2 PHACTR1 PIF1 PIK3AP1 PIMREG PKMYT1 PLA1A PLCL1 PLK1 PLK4 POMK PRC1 PRSS2 RAD51 RAD51AP1 RAD54L RRM2 SAPCD2 SCNN1A SHCBP1 SKA1 SKA3 SLC15A3 SLC4A10 SNX22 SPAG5 SPC24 SPTA1 STAT4 STAT5A SYP TAFA3 TCF19 TEX30 TGM1 TK1 TMEM139 TMEM200B TMEM255A TOP2A TPX2 TRIP13 TROAP TTK TTLL6 U2AF1L4 UBE2C UHRF1 WDR49 XAF1 XRCC2 ZNF367 ZNF415 ZSWIM5 ZWINT

Column: 41598_2021_93708_MOESM2_ESM.xlsx-Table_2-Supplementary_Table_2
Caption: Supplementary Information 2
Genes (136): ABCC2 ABCG2 ABI3BP ACTR3C ACY3 ADAP1 AMTN ANKRD1 ANO9 APCDD1L APOBEC3G APOL4 ASPM BCL2A1 BEST1 BLM C15orf61 C9orf40 CCDC138 CCL5 CCNA2 CD38 CD7 CDCA8 CEACAM1 CENPA CENPI CEP55 CERS1 CFAP53 CFD CLSPN CRYAB CSF2 CSGALNACT1 CX3CL1 CXCL1 CXCL10 CXCL11 CXCL3 DACT3 DDO DLGAP5 DOCK2 ECM2 EIF3C ERCC6L ESCO2 ETNPPL EXO1 EXOC3L1 EXOC3L4 FAM111B FOXE1 GBP5 GIMAP2 GPR160 GRM4 HASPIN HEY1 HLA-DOB HLA-DPA1 HLA-DPB1 HLA-DQB1 HLA-DRB1 HNF4G HOXB6 HSD11B1 HSH2D HSPA1A HSPA1B HSPA6 HSPB6 IDO1 IL12RB1 KCNC4 KCNG1 KCNK3 KIF18B KLF4 KMO KNL1 KYNU LRFN5 LRMDA LRRN4CL MAP1LC3A MCAM MCM10 MFSD2A MKI67 MMP10 MRPS24 NDUFAF8 NEURL1B NICOL1 NKX3-2 NUF2 OAS2 OAS3 OASL OSCAR PAPPA2 PAQR5 PBK PCSK1N PDE4A PIMREG PLA1A PLCL1 POMK PSENEN RAB5IF RASGRF1 RGS7 RRM2 SAA1 SCIN SERPINB2 SKA3 SLAMF8 SNX22 STAT4 STX11 TAFA3 TEK TGM1 TMEM256 TTLL6 TXNDC5 VCAM1 ZBED6 ZNF506 ZNF85 ZP1 ZWINT

Column: 41598_2021_93708_MOESM2_ESM.xlsx-Table_3-Supplementary_Table_3
Caption: Supplementary Information 2
Genes (161): ABCG2 ACKR4 ADAP1 ANKRD1 ANO9 APCDD1L APOL4 AREG ASF1B ATP8A1 B3GALT1 BCL2A1 BEST1 BIRC5 BLM BSN C9orf40 CARD16 CCDC177 CCL20 CCL5 CCNE2 CD36 CD7 CD74 CDC45 CDC6 CDT1 CEACAM1 CEMIP CEP55 CHRNA1 CLEC2B CLSPN CMPK2 CPA4 CRYM CSF2 CTU1 CXCL1 CXCL10 CXCL11 CXCL2 CXCL3 DCN DMBT1 E2F1 EME1 EPHA3 EPS8L1 ERCC6L ETNPPL EXOC3L4 FBXO48 FDCSP FGF1 FOXM1 FOXS1 FYB1 GBP5 GINS2 GRIP2 GRM4 GTSE1 GYPC HES4 HJURP HLA-DMB HLA-DOA HLA-DPA1 HLA-DPB1 HLA-DQA1 HLA-DQB1 HLA-DRA HLA-DRB1 HLA-DRB5 HSH2D HTR1D HTR7 IDO1 IL12RB1 IL2RG IL4I1 IL7R IQCJ-SCHIP1 IQGAP3 ITK KCNH5 KCNK3 KIF20A KIFC1 KRT81 KYNU MAPK8IP2 MARCHF4 MCM10 MEFV MFSD2A MMP1 MMP10 MRGPRX3 MUC16 MX2 MYBL2 MYO1D NDUFAF8 NICOL1 OAS2 OASL PANO1 PAPPA2 PAQR5 PATL2 PCSK1 PCSK1N PGLYRP2 PHACTR1 PKMYT1 PLA1A PLK4 PRSS2 RAB5IF RAD51 RAD51AP1 RIPOR2 RSAD2 SAA1 SAPCD2 SCIN SLAMF8 SLC15A3 SLC39A4 SLC4A10 SMPDL3B SNX22 SOX5 SPTBN5 ST6GAL2 SYP TAFA3 TAGLN TCF19 TEDC2 TEK TFEC THEMIS2 TMEM139 TMEM160 TMEM200B TTLL6 TXNDC5 UBE2C VCAM1 VXN WDR49 XAF1 XRCC2 ZNF367 ZNF404 ZNF433 ZSWIM5
